Paper: PMC6362261
Gene lists read by software from the paper's tables and supplementary files (Rummagene). Names were converted to human gene symbols, whatever the organism studied; row order is not kept.

Column: Data_Sheet_1.xls-Supplementary_File_1_txt-IGKC
Caption: genes with three connected components that contain more than 10 genes (Figures 2A–C and **Supplementary File 1**)  A text file containing the edge list or connectivity map for the gene regulatory network (a Cytoscape SIF file)  Click here for additional data file
Genes (671): A2M, ABCA8, ABCF1, ABI3, ACAP1, ACKR1, ACSL4, ACTA2, ADA2, ADAM12, ADAMDEC1, ADAP2, ADGRA2, ADGRD2, ADGRF5, ADGRL4, ADM2, ADORA3, AEBP1, AGR2, AGR3, AIF1, AIM2, AKR1B1, ALOX5AP, AMHR2, ANHX, ANKRA2, ANKRD30A, ANTXR1, ANXA1, ANXA8, ANXA9, AOAH, AOC3, APBB1IP, APLNR, APOA4, APOBEC3G, APOC1, APOE, APOL1, APOL3, AQP1, ARHGAP11B, ARHGAP15, ARHGAP25, ARHGAP28, ARHGAP9, ARHGDIG, ARMC5, ARSG, ASB10, ASPDH, ASPM, ASPN, ATAD3A, ATXN2L, B3GNT5, BAG6, BAIAP2L2, BATF2, BBC3, BBOF1, BCAN, BCL2A1, BGN, BICC1, BIN2, BNC2, BTK, BTLA, BTN3A2, BTN3A3, BUB1B, BYSL, C1QA, C1QB, C1QC, C1QL1, C1QTNF5, C1R, C3AR1, C4A, C4B, CA12, CACNG6, CALD1, CALHM5, CALHM6, CAMK2B, CAMKV, CARD11, CARD16, CARD6, CARMIL3, CAV1, CAVIN1, CCDC25, CCDC80, CCL2, CCL4, CCL5, CCL8, CCN2, CCNA2, CCNB1, CCND2, CCR1, CCR5, CCR7, CD14, CD163, CD2, CD247, CD248, CD27, CD28, CD300LF, CD37, CD38, CD3D, CD3E, CD3G, CD4, CD48, CD5, CD52, CD53, CD6, CD69, CD80, CD83, CD84, CD86, CD8A, CD8B2, CD93, CD96, CDH11, CDH5, CDK1, CELF2, CELF3, CELSR1, CENPE, CENPU, CFAP184, CFAP20, CFAP73, CFH, CFHR1, CGB2, CHSY3, CILP, CLDN5, CLDN6, CLEC14A, CLEC7A, CLMP, CLPTM1, CLSTN2, CMPK2, CNIH2, CNN1, CNRIP1, COL10A1, COL11A1, COL11A2, COL14A1, COL15A1, COL1A1, COL1A2, COL3A1, COL5A1, COL5A2, COL5A3, COL6A1, COL6A2, COL6A3, COL8A1, COL8A2, COMP, CORO1A, CPA3, CPED1, CPVL, CPXM1, CRTAM, CSF1R, CSF2RB, CSF3, CSNK2B, CST7, CTHRC1, CTSK, CTSS, CTSW, CXCL10, CXCL11, CXCL9, CXCR3, CYBB, CYGB, CYP11B2, CYP2A13, CYP2B6, CYS1, CYTIP, CYYR1, DAB2, DACT1, DCPH1, DDX60, DEFB118, DENND1C, DNAI7, DNAJB14, DNALI1, DOCK11, DOK2, DPF1, DPYSL3, DSE, DUOXA2, DUSP1, DZIP1, E2F1, EBF1, EBF2, ECM2, ECSCR, EDNRA, EFEMP2, ELF3, ELP2, EMCN, EMILIN1, EMILIN2, ENTPD1, EOMES, EPSTI1, ERG, ESAM, ETS1, EVI2A, EVI2B, EVL, EVX1, EXOC3L2, F2R, F2RL2, FABP2, FAM174A, FAM78A, FAP, FAT4, FBLN2, FBN1, FBXO44, FCER1G, FCGR2A, FCGR2B, FCRL3, FCRL5, FERMT3, FEV, FEZ1, FGF11, FGL2, FGR, FIBIN, FILIP1L, FLI1, FLRT2, FN1, FNDC1, FNDC8, FOS, FOXA1, FRZB, FSCN1, FTL, FYN, GAB3, GABRP, GAS1, GATA3, GBP1, GBP4, GBP5, GDF2, GIMAP1, GIMAP4, GIMAP5, GIMAP6, GIMAP7, GIMAP8, GJB2, GJC2, GLP1R, GLT8D2, GMFG, GNAO1, GNG2, GNLY, GPR171, GPR18, GPR183, GPR34, GPR65, GREM1, GRP, GUCA2A, GXYLT2, GZMA, GZMB, GZMH, GZMK, HCK, HCLS1, HCST, HEG1, HERC5, HERC6, HEYL, HGF, HK3, HLA-A, HLA-B, HLA-C, HLA-DMA, HLA-DMB, HLA-DQA2, HLA-DQB1, HLA-DRA, HLA-E, HLA-F, HLA-G, HLX, HMCN1, HMOX1, HMX1, HSPA12B, HTRA1, ICOS, IDO1, IFI27, IFI44, IFI44L, IFI6, IFIH1, IFIT1, IFIT2, IFIT3, IFNG, IGF2, IGFBP7, IGLL5, IGSF6, IL10RA, IL11, IL12RB1, IL17C, IL18RAP, IL21R, IL2RB, IL2RG, IL34, IL4I1, IL6ST, IL7R, INHBA, INPP5D, IRAG1, IRAG2, IRF1, IRF8, ISG15, ISLR, ITGA1, ITGA8, ITGAX, ITGBL1, ITK, JAM2, JAM3, JAML, JCAD, JCHAIN, JSRP1, KARS1, KAT6A, KCTD12, KIF11, KIF15, KIF18B, KIR2DL1, KIRREL1, KLC3, KLHDC1, KLK9, KLRB1, KLRK1, KMT5C, KNL1, KRT17, KRT5, KRT6B, LAIR1, LAMA2, LAMB1, LAMP3, LAMP5, LAPTM5, LAT2, LAX1, LAYN, LCK, LCP2, LDB2, LHB, LHFPL6, LILRB1, LILRB3, LILRB4, LIN37, LLGL1, LMO2, LMOD1, LOXL1, LRCH2, LRRC15, LRRC17, LRRC32, LRRC43, LRRC46, LRRC74A, LST1, LTB, LTBP2, LTBP3, LUM, LY86, LY96, LYN, LZTS1, MAD2L1, MAP4K1, MARCHF1, MCM2, MEF2C, MEOX2, MFAP5, MFNG, MIA, MMP11, MMP2, MMRN2, MNDA, MOAP1, MPEG1, MRGPRF, MS4A6A, MSRB3, MUC3A, MUC5AC, MX1, MX2, MXRA5, MYCT1, MYL10, MYO7B, MYOG, MYOZ3, NAP1L3, NCF1, NCF2, NCF4, NCKAP1L, NCOR2, NDC80, NDN, NEIL3, NEXN, NID2, NKG7, NKX2-5, NLGN2, NLRC3, NLRC5, NLRP2, NOX4, NPM2, NPPA, NR2E3, NRP2, NTM, NUF2, NUSAP1, NUTM2B, NUTM2G, OAS1, OAS2, OAS3, OASL, OLFML1, OLFML2B, ORM1, P2RY14, P2RY8, P4HA3, P4HTM, PARD6B, PARP12, PARP14, PARP9, PCOLCE, PCSK5, PCYT2, PDE1B, PDGFRA, PDGFRB, PDLIM2, PDPN, PDX1, PECAM1, PERM1, PI16, PIK3CD, PLA2G7, PLCG2, PLEK, PLEKHO2, PLK4, PLPP4, PLS3, PLSCR1, PLVAP, PLXDC1, PNMA3, PODN, POSTN, POU2AF1, PPP1R14B, PPP1R16B, PRB1, PRC1, PREX2, PRF1, PRKCB, PRLH, PRODH2, PROS1, PSG1, PSMB8, PSMB9, PSTPIP1, PTCRA, PTGER4, PTGIR, PTPN22, PTPN7, PTPRC, PTPRO, PVRIG, RARRES2, RASGRF2, RASGRP3, RASSF1, RASSF2, RASSF4, RAX, RBMS1, RCAN2, RECK, RFLNB, RGS18, RHOJ, RIGI, RNASE6, RNF151, ROBO4, RSAD2, RUNX2, RUNX3, S100A7A, S100A8, S1PR1, SAA2, SAMD9L, SAMHD1, SAMSN1, SASH3, SELPLG, SEMA6C, SEPSECS, SERPINF1, SFRP2, SFRP4, SGCD, SGIP1, SH2D3C, SIGLEC1, SIRPG, SIT1, SLA, SLA2, SLAMF7, SLAMF8, SLC15A3, SLC1A3, SLC22A12, SLC22A14, SLC24A2, SLC34A3, SLC6A13, SLC6A20, SLC7A7, SLC9A9, SLCO2B1, SMIM19, SNAI2, SP140, SPARC, SPARCL1, SPOCK1, SPON1, SPRED3, SRGN, SRPX, SRPX2, SSC4D, ST6GAL2, ST8SIA4, STAT1, STAT4, SYNDIG1, SYNGAP1, TAGAP, TAP1, TBC1D10C, TCEAL1, TCEAL3, TEK, TFAP4, TFEC, TFF1, TGFB1I1, TGFBR2, THBS2, THEMIS, THEMIS2, THY1, TIE1, TIGIT, TLCD3B, TLR4, TMEM59L, TNFAIP6, TNFRSF1B, TNFSF13B, TOGARAM1, TRAF3IP3, TRAT1, TSHZ3, TYMS, UBASH3A, VCAN, WIPF1, YBX1

Column: Data_Sheet_1.xls-Supplementary_File_1_txt-IGKV1-12
Genes (696): ACKR1, ADA2, ADGRD2, ADGRL4, AEBP1, AGR3, AIF1, ANXA1, AOAH, AOC3, APBB1IP, APLNR, APOA4, APOBEC3G, APOE, APOL3, ARHGAP15, ARHGAP25, ARHGAP9, ARHGDIG, ASPDH, ASPN, ATAD3B, BAIAP2L2, BBC3, BBOF1, BGN, BICC1, BTF3, BTK, BTN3A3, BUB1B, BYSL, C1QA, C1QB, C1QC, C1QTNF5, C3AR1, C4B, C7, CA12, CALD1, CALHM5, CALHM6, CARMIL3, CASP1, CATSPERH, CATSPERZ, CAV2, CAVIN1, CAVIN2, CCDC170, CCDC80, CCDC82, CCDC88A, CCL4, CCL8, CCN2, CCN4, CCNA2, CCNB1, CCR1, CCR5, CCR7, CD14, CD163, CD2, CD247, CD248, CD27, CD300LF, CD38, CD3D, CD3G, CD4, CD48, CD52, CD53, CD6, CD69, CD84, CD86, CD8A, CD8B2, CD93, CD96, CDH11, CDH5, CDK1, CELF3, CENPE, CENPU, CFH, CFHR1, CHSY3, CLDN5, CLDN6, CLEC10A, CLEC14A, CLEC7A, CLMP, CLSTN2, CNN1, CNRIP1, COL10A1, COL11A1, COL14A1, COL15A1, COL1A1, COL1A2, COL3A1, COL5A1, COL5A2, COL5A3, COL6A2, COL6A3, COL8A1, COL8A2, COMP, COPZ2, CORO1A, CPVL, CPXM1, CRTAM, CSF1R, CSF2RB, CSNK2A2, CSNK2B, CST7, CTHRC1, CTSK, CTSS, CXCL10, CXCL11, CXCL9, CXCR3, CYBB, CYGB, CYP11B2, CYP21A2, CYP2B6, CYS1, CYTIP, CYYR1, DAB2, DACT1, DDX60, DEGS2, DENND1C, DNAL1, DOK2, DPYSL3, DSE, DUOXA2, DZIP1, EBF1, EBF2, ECM2, EDNRA, ELP3, EMCN, EMILIN1, EMILIN2, EOMES, EPO, EPSTI1, ERG, ESAM, ETS1, EVI2A, EVI2B, EVI5L, EVX1, EXOC3L2, F2RL2, FABP2, FAM162B, FAM78A, FAP, FBN1, FCER1G, FCGR2A, FCGR2B, FCRL3, FERMT3, FEV, FEZ1, FGL2, FGR, FIBIN, FILIP1L, FKBP6, FLI1, FLRT2, FMNL2, FN1, FNDC1, FOS, FOSB, FPR1, FTL, FYN, GAB3, GAS1, GATA3, GBP1, GBP4, GBP5, GDF2, GGN, GIMAP4, GIMAP5, GIMAP6, GIMAP7, GIMAP8, GJB2, GLIPR1, GLIPR2, GLP1R, GLT8D2, GMFG, GNAO1, GNG2, GNLY, GPC6, GPR171, GPR18, GPR183, GPR34, GPR65, GREM1, GUCA2A, GXYLT2, GZMA, GZMB, GZMH, GZMK, HCK, HCLS1, HCST, HEG1, HERC5, HERC6, HGF, HK3, HLA-A, HLA-B, HLA-C, HLA-DMA, HLA-DMB, HLA-DQA2, HLA-DQB1, HLA-DRA, HLA-E, HLA-F, HLA-G, HMCN1, HMOX1, HMX1, HNF1B, HPSE, HTRA1, ICOS, ICOSLG, IDO1, IFI44, IFI44L, IFI6, IFIH1, IFIT1, IFIT2, IFIT3, IFNG, IGFBP7, IGLL5, IGSF6, IL10RA, IL11, IL12RB1, IL17C, IL18RAP, IL21R, IL2RB, IL2RG, IL34, IL4I1, IL6ST, IL7R, INHBA, INPP5D, IRAG1, IRAG2, IRF1, IRF8, ISG15, ISLR, ITGA8, ITGAX, ITGBL1, ITK, ITM2A, JAM2, JAM3, JCAD, JCHAIN, JSRP1, KARS1, KCNK16, KIF11, KIF15, KIF18B, KIRREL1, KLC3, KLHDC1, KLK9, KLRB1, KLRK1, KMT5C, KNL1, KRT17, KRT5, KRT6B, LAIR1, LAMA2, LAMB1, LAMP3, LAMP5, LAMTOR3, LAPTM5, LAT2, LAX1, LAYN, LCK, LCP2, LDB2, LHB, LHFPL6, LILRB1, LILRB3, LILRB4, LIN37, LLGL1, LMO2, LMOD1, LOXL1, LPXN, LRRC15, LRRC17, LRRC32, LRRC74A, LSM2, LSP1, LST1, LTB, LTBP2, LTBP3, LUM, LY86, LY9, LY96, LYN, LZTS1, MAD2L1, MAGEL2, MAP3K10, MAP3K19, MAP4K1, MARCHF1, MCM2, MEF2C, MEOX1, MEOX2, MFAP5, MFNG, MIA, MLPH, MMP11, MMP2, MMRN2, MNDA, MPEG1, MRC1, MRTFB, MS4A2, MS4A4A, MS4A6A, MSN, MSRB3, MUC3A, MUC5AC, MX1, MX2, MXRA5, MXRA8, MYB, MYCT1, MYL10, MYL9, MYO1G, MYO7B, MYOG, MYOZ3, NAIP, NAP1L3, NAT1, NCF1, NCF2, NCF4, NCKAP1L, NCOR2, NCR1, NDC80, NDN, NEIL3, NEK9, NEXN, NID2, NKG7, NLGN2, NLRC3, NLRC5, NLRP2B, NMI, NOX4, NPM2, NPPA, NTM, NUDT12, NUF2, NUSAP1, NUTM2B, NUTM2G, OAS1, OAS2, OAS3, OASL, OLFML1, OLFML2B, ORM2, OSCP1, P2RY13, P2RY14, P2RY8, P4HA3, P4HTM, PARP14, PARP9, PAX5, PCOLCE, PCSK5, PCYT2, PDE1B, PDGFRA, PDGFRB, PDPN, PECAM1, PERM1, PI16, PIK3CD, PITX3, PKMYT1, PLA2G4A, PLA2G7, PLAGL1, PLEK, PLEKHO1, PLEKHO2, PLK4, PLPP4, PLS3, PLSCR1, PLVAP, PLXDC1, PNMA3, PODN, POSTN, POU2AF1, PPP1R14B, PPP1R16B, PRB1, PRC1, PREX2, PRF1, PRKCB, PRKD1, PRLH, PRODH2, PROS1, PRRX1, PRSS33, PSAPL1, PSAT1, PSG1, PSMB8, PSMB9, PSMD7, PSTPIP1, PTCRA, PTGER4, PTPN22, PTPN7, PTPRC, PTPRO, PVRIG, RABEP1, RAI1, RARRES2, RASAL3, RASGRF2, RASGRP3, RASSF1, RASSF2, RASSF4, RAX, RBBP8NL, RCAN2, RCN3, RECK, RERG, RGS18, RHEB, RHOJ, RNASE6, RNF151, RNPEP, ROBO4, RSAD2, RSPH1, RTP4, RUNX2, RUNX3, S100A2, S100A8, S100A9, S1PR1, S1PR4, SAA2-SAA4, SAMHD1, SAMSN1, SASH3, SBF1, SCUBE1, SCUBE2, SELP, SELPLG, SEMA6C, SEPSECS, SERPINF1, SERPING1, SFRP1, SFRP2, SFRP4, SGIP1, SH2B3, SH2D3C, SIGLEC1, SIGLEC7, SIRPA, SIRPG, SIT1, SLA, SLA2, SLAMF7, SLAMF8, SLC15A3, SLC16A6, SLC1A3, SLC22A12, SLC22A14, SLC24A2, SLC27A5, SLC34A3, SLC39A6, SLC6A13, SLC6A20, SLC7A7, SLC9A9, SLCO2B1, SLIT2, SNAI2, SOBP, SOX10, SOX7, SP140, SPARC, SPARCL1, SPHK1, SPN, SPOCK1, SPON1, SPRED3, SPRR4, SRGN, SRPX, SRPX2, SSC4D, ST6GAL2, ST8SIA4, STAB1, STAP1, STAT1, STAT4, SULF1, SUSD3, SYN1, SYNDIG1, SYNGAP1, SYPL2, SYT2, SYT5, TAGAP, TAP1, TAP2, TBC1D10C, TBC1D9, TCEAL3, TCEAL4, TCEAL7, TCF15, TCF4, TEK, TFAP4, TFEC, TFF3, TGFB1I1, TGFBR2, THAP1, THBS2, THEMIS, THEMIS2, THSD4, THY1, TIE1, TIGIT, TIMP2, TIPE2, TLCD3B, TLR4, TM6SF1, TMEM119, TMEM140, TMEM200A, TMEM204, TMEM59L, TNFAIP6, TNFRSF13B, TNFRSF17, TNFRSF1B, TNFSF13B, TNFSF14, TOP2A, TPRG1, TPSB2, TRAF3IP3, TRAT1, TREM2, TRIM22, TSHZ3, TSPAN13, TSPAN32, TTC6, TTC8, TUBB6, TYMS, TYROBP, UBA7, UBASH3A, UBE2L6, USP18, UTS2R, VAV1, VCAN, VCY1B, VDAC3, VIM, VRTN, VSIG4, VWF, WAS, WDFY4, WDR19, WIPF1, WNT10B, XAF1, XCL2, XPO5, ZBED2, ZEB2, ZFPM1, ZFPM2, ZNF367, ZNF423, ZNF521, ZNF646, ZNF683, ZNF831

Column: Data_Sheet_2.xls-inflamacion_Componente1_txt-modules
Caption: of 4 first level and 28 second level modules or submodules (Table 2 and **Supplementary File 2**)  A text file with the definition of the modules and submodules for the largest component of the network (an Infomap MAP file)  Click here for additional data file
Genes (700): A2M, ABCA8, ABI3, ACAP1, ACKR1, ACSL4, ACTA2, ADA2, ADAM12, ADAMDEC1, ADAP2, ADGRA2, ADGRD2, ADGRF5, ADGRL4, ADM2, ADORA3, AEBP1, AIF1, AIM2, AKR1B1, ALOX5AP, AMHR2, ANHX, ANTXR1, ANXA1, AOAH, AOC3, APBB1IP, APLNR, APOA4, APOBEC3G, APOC1, APOE, APOL1, APOL3, AQP1, ARHGAP15, ARHGAP25, ARHGAP28, ARHGAP9, ARHGDIG, ARMC5, ASB10, ASPDH, ASPN, ATXN2L, BAIAP2L2, BATF2, BBC3, BBOF1, BCAN, BCL2A1, BGN, BICC1, BIN2, BNC2, BTK, BTLA, BTN3A2, BTN3A3, C1QA, C1QB, C1QC, C1QL1, C1QTNF5, C1R, C3AR1, C7, CACNG6, CALD1, CALHM5, CALHM6, CAMK2B, CAMKV, CARD11, CARD16, CARD6, CARMIL3, CASP1, CATSPERH, CATSPERZ, CAV1, CAV2, CAVIN1, CAVIN2, CCDC80, CCDC88A, CCL2, CCL4, CCL5, CCL8, CCN2, CCN4, CCND2, CCR1, CCR5, CCR7, CD14, CD163, CD2, CD247, CD248, CD27, CD28, CD300LF, CD37, CD38, CD3D, CD3E, CD3G, CD4, CD48, CD5, CD52, CD53, CD6, CD69, CD80, CD83, CD84, CD86, CD8A, CD8B2, CD93, CD96, CDH11, CDH5, CELF2, CELF3, CFAP73, CFH, CFHR1, CGB2, CHSY3, CILP, CLDN5, CLDN6, CLEC10A, CLEC14A, CLEC7A, CLMP, CLPTM1, CMPK2, CNIH2, CNN1, CNRIP1, COL10A1, COL11A1, COL11A2, COL14A1, COL15A1, COL1A1, COL1A2, COL3A1, COL5A1, COL5A2, COL5A3, COL6A1, COL6A2, COL6A3, COL8A1, COL8A2, COMP, COPZ2, CORO1A, CPED1, CPVL, CPXM1, CRTAM, CSF1R, CSF2RB, CSF3, CST7, CTHRC1, CTSK, CTSS, CTSW, CXCL10, CXCL11, CXCL9, CXCR3, CYBB, CYGB, CYP11B2, CYP2A13, CYS1, CYTIP, CYYR1, DAB2, DACT1, DDX60, DEFB118, DENND1C, DOCK11, DOK2, DPF1, DPYSL3, DSE, DUOXA2, DZIP1, EBF1, EBF2, ECM2, ECSCR, EDNRA, EFEMP2, EMCN, EMILIN1, EMILIN2, ENTPD1, EOMES, EPO, EPSTI1, ERG, ESAM, ETS1, EVI2A, EVI2B, EVI5L, EVX1, EXOC3L2, F2R, F2RL2, FABP2, FAM162B, FAM78A, FAP, FAT4, FBLN2, FBN1, FBXO44, FCER1G, FCGR2A, FCGR2B, FCRL3, FCRL5, FERMT3, FEV, FEZ1, FGF11, FGL2, FGR, FIBIN, FILIP1L, FKBP6, FLI1, FLRT2, FN1, FNDC1, FNDC8, FPR1, FRZB, FTL, FYN, GAB3, GAS1, GBP1, GBP4, GBP5, GDF2, GGN, GIMAP1, GIMAP4, GIMAP5, GIMAP6, GIMAP7, GIMAP8, GJB2, GJC2, GLIPR1, GLIPR2, GLP1R, GLT8D2, GMFG, GNAO1, GNG2, GNLY, GPC6, GPR171, GPR18, GPR183, GPR34, GPR65, GREM1, GRP, GUCA2A, GXYLT2, GZMA, GZMB, GZMH, GZMK, HCK, HCLS1, HCST, HEG1, HERC5, HERC6, HEYL, HGF, HK3, HLA-A, HLA-B, HLA-C, HLA-DMA, HLA-DMB, HLA-DQA2, HLA-DQB1, HLA-DRA, HLA-E, HLA-F, HLA-G, HLX, HMCN1, HMOX1, HMX1, HNF1B, HPSE, HSPA12B, HTRA1, ICOS, ICOSLG, IDO1, IFI27, IFI44, IFI44L, IFI6, IFIH1, IFIT1, IFIT2, IFIT3, IFNG, IGF2, IGFBP7, IGLL5, IGSF6, IL10RA, IL11, IL12RB1, IL17C, IL18RAP, IL21R, IL2RB, IL2RG, IL34, IL4I1, IL7R, INHBA, INPP5D, IRAG1, IRAG2, IRF1, IRF8, ISG15, ISLR, ITGA1, ITGA8, ITGAX, ITGBL1, ITK, ITM2A, JAM2, JAM3, JAML, JCAD, JCHAIN, JSRP1, KCNK16, KCTD12, KIR2DL1, KIRREL1, KLC3, KLK9, KLRB1, KLRK1, KMT5C, LAIR1, LAMA2, LAMB1, LAMP3, LAMP5, LAPTM5, LAT2, LAX1, LAYN, LCK, LCP2, LDB2, LHB, LHFPL6, LILRB1, LILRB3, LILRB4, LIN37, LLGL1, LMO2, LMOD1, LOXL1, LPXN, LRCH2, LRRC15, LRRC17, LRRC32, LRRC43, LRRC74A, LSP1, LST1, LTB, LTBP2, LTBP3, LUM, LY86, LY9, LY96, LYN, LZTS1, MAGEL2, MAP3K10, MAP3K19, MAP4K1, MARCHF1, MEF2C, MEOX1, MEOX2, MFAP5, MFNG, MMP11, MMP2, MMRN2, MNDA, MPEG1, MRC1, MRGPRF, MS4A4A, MS4A6A, MSRB3, MUC3A, MUC5AC, MX1, MX2, MXRA5, MXRA8, MYCT1, MYL10, MYL9, MYO1G, MYO7B, MYOG, MYOZ3, NAP1L3, NCF1, NCF2, NCF4, NCKAP1L, NCOR2, NCR1, NDN, NEXN, NID2, NKG7, NKX2-5, NLGN2, NLRC3, NLRC5, NMI, NOX4, NPM2, NPPA, NRP2, NTM, NUTM2B, NUTM2G, OAS1, OAS2, OAS3, OASL, OLFML1, OLFML2B, P2RY13, P2RY14, P2RY8, P4HA3, PARP12, PARP14, PARP9, PAX5, PCOLCE, PCSK5, PCYT2, PDE1B, PDGFRA, PDGFRB, PDLIM2, PDPN, PDX1, PECAM1, PERM1, PI16, PIK3CD, PITX3, PLA2G7, PLAGL1, PLEK, PLEKHO1, PLEKHO2, PLPP4, PLS3, PLSCR1, PLVAP, PLXDC1, PNMA3, PODN, POSTN, POU2AF1, PPP1R14B, PPP1R16B, PRB1, PREX2, PRF1, PRKCB, PRKD1, PRLH, PRODH2, PROS1, PRRX1, PRSS33, PSAPL1, PSG1, PSMB8, PSMB9, PSTPIP1, PTCRA, PTGER4, PTGIR, PTPN22, PTPN7, PTPRC, PTPRO, PVRIG, RAI1, RARRES2, RASAL3, RASGRF2, RASGRP3, RASSF2, RASSF4, RAX, RBBP8NL, RCAN2, RCN3, RECK, RFLNB, RGS18, RHEB, RHOJ, RIGI, RNASE6, RNF151, ROBO4, RSAD2, RTP4, RUNX2, RUNX3, S1PR1, S1PR4, SAMD9L, SAMHD1, SAMSN1, SASH3, SBF1, SCUBE1, SELP, SELPLG, SEMA6C, SERPINF1, SERPING1, SFRP2, SFRP4, SGCD, SGIP1, SH2B3, SH2D3C, SIGLEC1, SIGLEC7, SIRPA, SIRPG, SIT1, SLA, SLA2, SLAMF7, SLAMF8, SLC15A3, SLC1A3, SLC22A12, SLC22A14, SLC24A2, SLC27A5, SLC34A3, SLC6A13, SLC6A20, SLC7A7, SLC9A9, SLCO2B1, SLIT2, SNAI2, SOBP, SOX7, SP140, SPARC, SPARCL1, SPN, SPOCK1, SPON1, SPRED3, SPRR4, SRGN, SRPX, SRPX2, SSC4D, ST6GAL2, ST8SIA4, STAB1, STAP1, STAT1, STAT4, SULF1, SYN1, SYNDIG1, SYNGAP1, SYPL2, SYT2, SYT5, TAGAP, TAP1, TAP2, TBC1D10C, TCEAL7, TCF15, TCF4, TEK, TFAP4, TFEC, TGFB1I1, TGFBR2, THBS2, THEMIS, THEMIS2, THY1, TIE1, TIGIT, TIMP2, TIPE2, TLCD3B, TLR4, TM6SF1, TMEM119, TMEM140, TMEM200A, TMEM204, TMEM59L, TNFAIP6, TNFRSF13B, TNFRSF17, TNFRSF1B, TNFSF13B, TNFSF14, TRAF3IP3, TRAT1, TREM2, TRIM22, TSHZ3, TSPAN32, TUBB6, TYROBP, UBASH3A, UBE2L6, USP18, UTS2R, VAV1, VCAN, VCY1B, VIM, VRTN, VSIG4, VWF, WAS, WDFY4, WIPF1, WNT10B, XAF1, XCL2, ZBED2, ZEB2, ZFPM1, ZFPM2, ZNF423, ZNF521, ZNF646, ZNF683, ZNF831
